Source: Rummagene, which extracts columns of genes from supplementary tables. Genes are given as human symbols even where the study used another organism, and not in the table's order.

Genes (8): F11, F8, F2, F5, F3, F9, F10, ATP5PF
Column: ijerph-19-06372.nxml--Mask_ID
Caption: types showed no significant difference in filtration efficiency based on airflow direction. Differential pressure (**Table 5**)  Comparison of dP (mm H2O) based on air flow directionOutflowF1F2F3F4F5F6F8F9F10F11SN95

Paper: PMC9180754
